Source: Rummagene, which extracts columns of genes from supplementary tables. Genes are given as human symbols even where the study used another organism, and not in the table's order.

Genes (11): TRPC3, MCOLN3, TRPA1, TRPM4, TRPV2, TRPC1, TRPV1, TRPM8, MCOLN2, TRPM2, TRPV4
Column: main.nxml-Table_1-Channel

Paper: PMC12793757
